Paper: PMC8528132
Source: Rummagene, which extracts columns of genes from supplementary tables. Genes are given as human symbols even where the study used another organism, and not in the table's order.

Column: spectrum01018-21_supp_1_seq6.xlsx-immune_related_up-regulated-gene_symbol
Genes (66): ADGRE2 ADGRE5 ANKRD1 ANXA1 AQP3 AQP9 BCL2A1 BMP6 CCDC86 CCL24 CCR7 CD276 CEBPB CLCF1 COXFA4L3 CSF1 CTPS1 CTSL DDX21 DYRK3 ELOC EMILIN1 ENO1 FABP5 FAM20A FZD4 GAL GEM HMGA1 HSD3B7 HSP90AA1 HSP90AB1 HSPA9 HSPD1 IL7R ILF2 ITGA5 ITGB3 JUN KCNN4 KLF10 KREMEN1 LAMP3 LETM1 LIMK1 MAPK13 MMP14 MMP9 MYC NR1H3 OTUD7B PDPN PKD2 PPARG PSMD14 PUS7 RAN RGS1 SLC9B2 TCP1 TGM2 TNFRSF12A TNFRSF18 TNFSF14 TNIP2 VDAC1

Column: spectrum01018-21_supp_1_seq6.xlsx-immune_related_dowregulated-gene_symbol
Genes (17): ATG16L2 CAPN3 CCL28 CDK5RAP3 F2RL3 FANCD2 ING4 KIF11 L3MBTL1 LRP5 MAP3K12 MEFV PDK4 SLC40A1 ZBTB16 ZBTB18 ZNF516

Column: spectrum01018-21_supp_4_seq9.xlsx-Hoja_1-Gene_Symbol
Genes (113): ABCE1 ACOT7 ADD3 AKNA ANK3 ANKRD44 AR ARHGAP25 ARHGEF17 ATM CCDC88C CCND1 CCNG2 CD226 CD44 CDH23 CDK14 CIITA CRTAM CYCS DHX15 DIP2C E2F7 EBF1 EEIG1 EGR2 EHD1 ELF3 ELMO1 ETS1 EYA2 FAM174B FLI1 FLNB FOXP1 FOXP2 FYN GAS7 GRAMD1B GRAP2 HES1 HIVEP3 HK2 IKZF1 IL10RA IL12RB2 IL16 INPP4A INPP5D ITGB1 ITPR1 JUN KLF5 KLHL6 KLK4 KRT18 KSR1 LAD1 LAMC1 LAMC2 LRCH1 MET MT2A MXI1 MYC MYEOV NAV2 NCOA2 NECTIN2 NKX3-1 NOL4L ORM2 PDGFRA PHLDB1 PKIG PLAC8 PLAUR PLCL2 PMAIP1 PMEPA1 PPFIBP2 PRKAG2 PRKCQ PTGS2 PXN RAB27A RAC2 RASGRP1 RBFOX2 RFTN1 RHOH RNASE4 RUNX1 SH3BP5 SLAMF7 SMAD7 SOX4 SPTBN1 STARD13 SUOX TBC1D14 TBX21 TCF7 TIAM1 TNFRSF8 TRPS1 UTRN VEGFA WNT5B ZBTB16 ZEB1 ZFP36L1 ZNF395
